Paper: PMC12883656
Source: Rummagene, which extracts columns of genes from supplementary tables. Genes are given as human symbols even where the study used another organism, and not in the table's order.

Column: Table1.docx-2-Gene
Genes (6): PHACTR1, STAB2, IGF1, RAPGEFL1, ZNF285, RIPOR2
